Paper: PMC6016873
Gene lists read by software from the paper's tables and supplementary files (Rummagene). Names were converted to human gene symbols, whatever the organism studied; row order is not kept.

Column: 10020_2018_9_MOESM1_ESM.docx-1-Supplemental_Table_2_Important_Genes_Upregulated_During_6hr_cAMP_Stimulation
Caption: of the group effect being zero was assessed and is summarized in Additional file **1**  Table S1. ME FACS Statistics. Table S2. Important Genes Upregulated During 6 h cAMP Stimulation. Table S3. Pr Values for Decidualization Time course Experiment. (DOCX 17 kb)
Genes (7): BCL2L11, FOXO1, IGFBP1, IL11, PRL, SST, WNT5A

Column: 10020_2018_Article_9.nxml--Antigen
Caption: in Brilliant Stain Buffer (BD Biosciences) with the staining antibody panels listed in Table **2**  ME-SFC Staining PanelCD105CD90CD73CD140bSUSD2CD146CD45EPCAMIsotype
Genes (6): EPCAM, MCAM, NT5E, PTPRC, SUSD2, THY1
